Gene lists read by software from the paper's tables and supplementary files (Rummagene). Names were converted to human gene symbols, whatever the organism studied; row order is not kept.

Genes (2125): AARS2, ABCA1, ABCA12, ABCA2, ABCA4, ABCA8, ABCB1, ABCB11, ABCC2, ABCD3, ABCE1, ABCG2, ABHD14A, ABHD14B, ABHD5, ABLIM2, ABR, ABTB3, ACACA, ACACB, ACAP1, ACAP3, ACKR3, ACO1, ACOD1, ACP3, ACP6, ACSL1, ACSM6, ACSS3, ACTMAP, ACTN3, ADAM15, ADAM29, ADAM32, ADAMDEC1, ADAMTS10, ADAMTS12, ADAMTS13, ADAMTS16, ADAMTS17, ADAMTS18, ADAMTS20, ADAMTS6, ADAMTS9, ADAMTSL2, ADAMTSL4, ADCY2, ADCY5, ADCY7, ADCY9, ADCYAP1R1, ADGB, ADGRF5, ADGRG1, ADGRL1, ADGRL2, ADGRV1, ADH5, ADK, ADSS2, AEBP1, AFAP1, AFF2, AFF4, AFMID, AGAP1, AGBL2, AGO1, AGO3, AHCTF1, AHCYL1, AHNAK2, AHRR, AIRE, AKAP11, AKAP3, AKAP7, AKNA, AKT1S1, ALDH16A1, ALDH3B2, ALG1, ALG12, ALG3, ALK, ALKBH7, ALOX12B, ALX4, AMER1, AMMECR1L, AMPH, AMY2A, AMY2B, AMZ2, ANGEL2, ANGPT1, ANK3, ANKFN1, ANKH, ANKHD1, ANKHD1-EIF4EBP3, ANKIB1, ANKRD12, ANKRD17, ANKRD26, ANKRD34A, ANKRD36C, ANKRD52, ANKRD55, ANKRD62, ANKS1B, ANP32B, ANXA7, AOAH, AOPEP, AP1G1, APC, API5, APLP2, APOB, APOBEC3F, APPL2, AQR, ARAF, ARAP3, ARCN1, ARFGEF1, ARHGAP15, ARHGAP21, ARHGAP25, ARHGAP26, ARHGAP27, ARHGAP31, ARHGEF10, ARHGEF19, ARHGEF26, ARHGEF28, ARHGEF37, ARHGEF40, ARID1A, ARID4B, ARMC12, ARMH4, ARRDC3, ARSB, ARSF, ASB5, ASH1L, ASNSD1, ASPG, ASPH, ASPM, ASTN2, ASZ1, ATAD2, ATAD2B, ATAD3C, ATAD5, ATG14, ATIC, ATOSA, ATOSB, ATP10A, ATP11B, ATP13A2, ATP13A3, ATP13A4, ATP2A3, ATP2C1, ATP2C2, ATP4A, ATP6V0A1, ATP6V0A2, ATP6V0D2, ATP6V1C1, ATP6V1C2, ATP6V1D, ATP8A1, ATP8B1, ATP9A, ATR, ATRX, ATXN2, ATXN7, AVIL, AXDND1, B3GALNT1, B3GAT3, B4GALNT3, B4GALT2, B4GALT6, BABAM2, BACC1, BAG5, BANK1, BAZ1A, BAZ2B, BCAR1, BCAS1, BCAT1, BCO2, BCORL1, BCR, BDP1, BEND3, BICC1, BIN2, BIRC6, BIVM, BIVM-ERCC5, BLM, BLOC1S2, BLOC1S6, BLTP1, BLVRB, BLZF1, BMP2K, BMPER, BOLA1, BOP1, BPIFA1, BPIFA3, BPTF, BRAT1, BRCA2, BRD1, BRD4, BRINP2, BROX, BRPF1, BRPF3, BSN, BTAF1, BTK, BTNL9, BUB3, BUD13, C10orf88, C15orf40, C16orf89, C16orf90, C19orf47, C19orf73, C1RL, C1orf94, C2CD2, C2CD3, C6orf62, C7, C8A, C8orf44-SGK3, C9orf152, CAB39L, CABIN1, CABYR, CACNA1A, CACNA1C, CACNA1E, CACNA1S, CACNA2D1, CACTIN, CADPS2, CALB2, CALM3, CALR3, CAMSAP2, CAMTA2, CANT1, CAPN13, CAPN15, CAPRIN1, CAPS2, CAPZA1, CARD10, CARD9, CARM1, CARMIL1, CASP10, CASP8, CAT, CATIP, CATSPERT, CBARP, CBLN4, CBX2, CCAR1, CCDC138, CCDC169, CCDC169-SOHLH2, CCDC174, CCDC18, CCDC181, CCDC190, CCDC32, CCDC38, CCDC40, CCDC57, CCDC88B, CCDC88C, CCL11, CCL19, CCL3L1, CCL3L3, CCN1, CCNC, CCNY, CCR6, CCT2, CCT4, CCT8, CD109, CD37, CD86, CD99L2, CDC23, CDC40, CDC42BPA, CDC6, CDC7, CDC73, CDH13, CDH23, CDH24, CDH5, CDHR1, CDHR4, CDK11A, CDK2AP1, CDK4, CDK5, CDKAL1, CDKL3, CDKL5, CDT1, CEACAM16, CEACAM19, CEBPG, CELSR1, CENPF, CEP112, CEP120, CEP170, CEP192, CEP290, CEP295, CEP350, CEP43, CEP57, CEP63, CEP70, CEP78, CEP83, CEP85L, CEP89, CEP95, CEP97, CES4A, CFAP20DC, CFAP251, CFAP44, CFAP54, CFAP61, CFAP70, CFAP74, CFAP91, CFHR1, CGN, CHD1, CHD5, CHEK2, CHN1, CHODL, CHST2, CHST6, CHSY3, CIB2, CIDEA, CILP2, CIMIP2A, CIT, CLASP1, CLASP2, CLCA1, CLCA2, CLCN1, CLCN4, CLCN6, CLDN20, CLEC12A, CLEC16A, CLEC4G, CLIC3, CLIP1, CLIP2, CLNK, CLRN1, CLUL1, CMSS1, CMTM2, CNDP2, CNGA1, CNGA2, CNGB1, CNKSR2, CNN1, CNOT6, CNOT7, CNTD1, CNTN1, CNTNAP1, CNTNAP4, CNTRL, COA1, COL11A2, COL13A1, COL14A1, COL16A1, COL1A1, COL24A1, COL3A1, COL4A2, COL4A3, COL4A6, COL5A3, COL6A3, COL6A6, COL7A1, COL9A2, COMMD7, COPG1, COPS4, COQ5, CORO7, CORO7-PAM16, CPAP, CPB2, CPD, CPEB4, CPLANE1, CPOX, CPS1, CPT1C, CR1, CR2, CREB3, CREBBP, CREBRF, CREM, CRIM1, CRLF3, CRMP1, CRNKL1, CROT, CRTC2, CSE1L, CSMD3, CSPG4, CSPP1, CST6, CSTF2T, CTCFL, CTH, CTIF, CTNNA2, CTNND2, CTR9, CTTNBP2, CUL7, CXCL9, CXXC5, CXorf58, CYB5R4, CYFIP1, CYLD, CYP26A1, CYP2D6, CYP3A5, CYP3A7, CYP3A7-CYP3A51P, CYSRT1, D2HGDH, DAG1, DBF4, DBF4B, DCAF8, DCP1A, DCT, DCX, DDAH1, DDOST, DDX10, DDX5, DDX54, DDX60, DEDD, DENND10, DENND1A, DENND2C, DEPDC1, DERL1, DGAT2, DGKH, DHODH, DHRS7, DHRS7B, DHRS7C, DHTKD1, DHX57, DHX58, DHX8, DIP2B, DIP2C, DISP2, DISP3, DLAT, DLGAP1, DLGAP5, DMAC2L, DMC1, DMD, DMTN, DMXL1, DMXL2, DNAAF1, DNAH10, DNAH11, DNAH14, DNAH17, DNAH2, DNAH3, DNAH7, DNAH8, DNAH9, DNAI1, DNAJC13, DNAJC14, DNAJC18, DNAJC24, DNASE1L1, DNASE2B, DNM2, DNMBP, DOCK1, DOCK5, DOCK6, DOCK7, DOCK8, DOK3, DOP1B, DPP10, DPP3, DPYD, DPYSL2, DQX1, DRC3, DRC9, DSC1, DSC2, DSCAM, DSCAML1, DSG1, DSG2, DSP, DST, DTL, DUOX2, DUSP19, DUSP28, DVL1, DYNC1H1, DYNC1I1, DYNC1LI2, DYRK1A, DYRK4, DZIP3, E2F4, EBF1, ECE1, ECPAS, ECT2L, EDC3, EDNRA, EEF1AKMT1, EFNA5, EFS, EFTUD2, EGFR, EGR1, EGR3, EHD1, EHMT2, EIF2AK2, EIF2AK3, EIF3A, EIF3M, EIF4A3, EIF4EBP2, EIF4G1, EIF6, ELAC2, ELN, ELOVL1, ELP1, ELP2, ELP5, EMC7, EMC9, EME1, EME2, EMILIN2, EML3, EML5, EMSY, ENAH, ENPEP, EP300, EP400, EPAS1, EPB41L4B, EPCAM, EPDR1, EPHA10, EPHB1, EPHB6, EPOP, ERBB2, ERC2, ERCC6, ERGIC2, ERI1, ERICH3, ERN1, ERO1B, ERP44, ESPL1, ESX1, ETNK2, EVC2, EVI5, EXD3, EXOSC10, EXOSC2, EYS, EZH2, F11, F9, FABP7, FAH, FAM124B, FAM13B, FAM161A, FAM161B, FAM170B, FAM186A, FAM221B, FAM50B, FANCG, FANCI, FAP, FARP1, FASN, FAT1, FAT3, FBN2, FBN3, FBXO34, FBXO6, FBXW10, FBXW9, FCGR2A, FCGRT, FCHO2, FCHSD2, FCRL3, FER, FERMT2, FGD1, FGD3, FGF8, FGFR3, FHIP2B, FIG4, FIGN, FIGNL1, FIRRM, FKTN, FLG2, FLNC, FLOT2, FLRT1, FMN1, FMN2, FMR1, FN1, FNDC3A, FNDC3B, FNIP1, FOLH1, FOSL2, FOXJ2, FOXK1, FOXK2, FOXL2, FOXN1, FOXP2, FPGT-TNNI3K, FRA10AC1, FRAS1, FREM1, FREM2, FREM3, FRMD3, FRMD4A, FRMPD1, FRMPD2, FRY, FRYL, FSD1L, FSIP1, FSTL4, FTSJ3, FUBP3, FUT8, FXR2, FYB1, GABPA, GALM, GALNT10, GALNT11, GALNT15, GALNT17, GALNT8, GALNTL5, GAPVD1, GAREM2, GARIN1A, GARIN5B, GARNL3, GATA1, GBF1, GBX1, GCA, GCN1, GDAP1, GDF10, GDI1, GEMIN4, GEN1, GET4, GFRA2, GFRAL, GGCX, GGNBP2, GGT7, GHDC, GINS1, GIPC3, GJA1, GKAP1, GLI3, GLYCTK, GMFB, GNAO1, GNB1, GNL3L, GNLY, GOLGA3, GOLGA5, GOLGA6B, GOLGA8A, GOLGA8H, GOLGB1, GORASP2, GOT1L1, GPAA1, GPC3, GPC5, GPI, GPR162, GPR39, GPR61, GPRIN3, GPS1, GRB14, GREB1, GRHL1, GRIA4, GRID2, GRIK1, GRIN1, GRIN2C, GRIN2D, GRK2, GRM4, GRM8, GSPT1, GSTCD, GTF2I, GTPBP10, GUCA2B, GUF1, GYPB, H2BC11, HACL1, HAPLN3, HAUS3, HAVCR1, HCRTR1, HDAC8, HEATR1, HEATR6, HELZ2, HEPACAM2, HEPHL1, HERC1, HERC2, HERC6, HGD, HGH1, HHLA1, HIF1A, HIPK4, HIVEP2, HK2, HLA-A, HLCS, HLTF, HMCN1, HMGCR, HMGXB4, HNRNPA1L2, HNRNPH1, HOMER1, HOOK1, HOOK2, HOXA10, HOXA5, HOXB5, HOXD1, HPGD, HPS6, HPSE, HS3ST4, HSD17B1, HSD17B12, HSD17B8, HSF4, HSPA4, HSPA5, HSPH1, HYKK, IAPP, IARS2, ICAM3, IDH3A, IFI6, IFNGR1, IFT57, IFT70A, IFT74, IGF2BP1, IGF2R, IGFBP1, IGFBP6, IGFN1, IKBKE, IKZF5, IL10RA, IL13RA2, IL17B, IL18, IL1R1, IL2RA, IL37, IL4R, IL5RA, IL6R, ILF3, INAVA, INHBA, INPP4B, INPP5B, INPP5E, INSC, INSRR, INTS10, INTS14, INTS7, IPO11, IQGAP3, IQSEC1, IRAG2, IRAK2, IRF7, IST1, ISY1, ISY1-RAB43, ISYNA1, ITFG2, ITGA8, ITGAE, ITGAV, ITGB3, ITGB4, ITIH1, ITPKB, ITSN1, IVL, IZUMO1, IZUMO4, JAK1, JAKMIP1, JAM2, JAM3, JARID2, JCAD, JCHAIN, JMJD1C, JMJD7, JMJD7-PLA2G4B, JMY, KALRN, KANSL1L, KAT6B, KBTBD4, KBTBD7, KCMF1, KCNAB1, KCNAB2, KCND3, KCNG1, KCNH3, KCNH7, KCNK3, KCNT2, KCNU1, KCTD19, KDM2A, KDM4C, KDM5B, KDM6B, KDM7A, KDR, KIAA0319, KIAA0408, KIAA0586, KIAA1217, KIAA1549, KIDINS220, KIF11, KIF13B, KIF15, KIF18B, KIF1A, KIF1C, KIF20B, KIF21A, KIF21B, KIF3A, KIF4A, KIF5B, KIN, KIR2DS1, KIR2DS2, KIR2DS3, KIR2DS5, KIT, KITLG, KLB, KLF15, KLHDC7A, KLHL1, KLHL12, KLHL17, KLHL29, KLHL32, KLHL4, KLHL5, KLHL7, KLK1, KLK12, KLK3, KLK4, KMT2E, KMT5A, KMT5B, KNL1, KNSTRN, KNTC1, KPNA5, KPNA6, KREMEN1, KRT17, KRT76, KRTAP10-12, KRTAP10-6, KRTAP3-1, KRTAP4-12, KRTAP4-2, KSR1, L2HGDH, L3MBTL4, LALBA, LAMA1, LAMA2, LAMA3, LAMB2, LAMP2, LANCL1, LAP3, LARS1, LCE2C, LCN12, LCNL1, LCP2, LDHAL6B, LDLR, LDLRAD2, LDLRAD4, LGALS8, LHCGR, LIG4, LIN28B, LIN54, LIN7A, LINGO4, LIPF, LMAN2, LMNB1, LMTK2, LONP1, LPAR2, LRBA, LRGUK, LRP12, LRP2, LRP3, LRP5, LRP6, LRP8, LRPPRC, LRRC19, LRRC25, LRRC36, LRRC39, LRRC49, LRRC56, LRRC8D, LRRFIP1, LRRFIP2, LRRIQ1, LRRK1, LRRK2, LSG1, LSM3, LTBP2, LTF, LUC7L3, LYN, LYSMD3, LYST, LZTR1, MACF1, MAD1L1, MAGEA1, MAGEA4, MAGEL2, MAGI1, MALRD1, MAML3, MAN1A1, MAN2A1, MANSC4, MAP2K5, MAP3K19, MAP3K7CL, MAP4K4, MAPT, MARK1, MARK2, MARK3, MAST2, MAST3, MAST4, MATN4, MAZ, MBD5, MBIP, MBNL1, MCCC2, MCF2L, MCM4, MCPH1, MCTP1, MDGA1, MDM4, MECOM, MED13, MED23, MEF2A, MELTF, MESP2, METTL1, METTL21A, METTL25, METTL6, MFSD1, MIA2, MIB1, MIB2, MICALL2, MIER2, MIPOL1, MITF, MKI67, MKLN1, MKNK1, MLF1, MLLT10, MLLT11, MLXIPL, MMP24, MMP28, MORC1, MORC4, MPDZ, MPP4, MRGBP, MRGPRF, MRPS14, MRPS15, MRPS5, MS4A2, MSH3, MSH5, MSI1, MSR1, MSRA, MT-ND3, MT1A, MTA1, MTBP, MTCL2, MTDH, MTHFD1L, MTO1, MTOR, MTPAP, MTREX, MTX2, MUC16, MUC17, MUC19, MUC21, MUC3A, MUC4, MUSK, MYBL1, MYBL2, MYBPC1, MYH14, MYH7B, MYH8, MYO10, MYO15A, MYO16, MYO1C, MYO1F, MYO5A, MYO5C, MYO9A, MYT1, MYT1L, N4BP2, NAALADL1, NACC2, NALCN, NALF1, NAV1, NAV3, NBEA, NBEAL1, NBPF15, NCAPD3, NCAPG, NCKAP1, NCOA2, NCOA3, NCOA4, NCOR2, NCR2, NEB, NEFL, NEK10, NELFCD, NEMF, NEMP1, NEUROD2, NF1, NFATC1, NFRKB, NGLY1, NHEJ1, NHSL1, NIN, NIPSNAP2, NKX6-2, NLGN1, NLGN3, NLGN4X, NLRP12, NLRP3, NME8, NMNAT2, NMT2, NNT, NOM1, NOP14, NPAP1, NPBWR1, NPHS1, NPL, NPRL2, NPTXR, NPVF, NR0B1, NR1D1, NR3C1, NRAP, NREP, NRF1, NRG4, NRP2, NRXN2, NSMCE2, NT5C3A, NT5E, NTMT2, NTN3, NUAK1, NUCB2, NUDCD3, NUDT12, NUGGC, NUMB, NUP214, NUP54, NWD1, OAS3, ODAD4, ODF2, ODR4, OIT3, OLA1, OPTN, OR10AG1, OR10K1, OR2D3, OR2L13, OR2L8, OR2M2, OR2T3, OR4A5, OR4C3, OR4F15, OR52I2, OR5B17, OR5B2, OR6C68, OR6F1, OR8K5, OR9K2, OSBPL1A, OSBPL3, OSBPL8, OSGIN1, OSTCP2, OTOF, OTOG, OTOP2, OVCH1, OXCT1, P2RX1, P2RX4, P2RY1, P2RY12, P2RY2, PABPC4, PADI3, PAH, PALB2, PALM, PAMR1, PANK2, PANX2, PANX3, PAPPA, PARD6G, PARG, PARL, PARN, PARP6, PARP8, PASK, PATL1, PAX3, PAX6, PAXBP1, PBLD, PBXIP1, PCBD2, PCCA, PCCB, PCDH20, PCDHA9, PCDHB11, PCDHB16, PCDHB2, PCDHB6, PCDHGA9, PCDHGB4, PCDHGB5, PCLO, PCM1, PCMTD1, PCNX1, PCNX2, PCNX4, PCSK1, PCSK6, PDE11A, PDE3A, PDE4D, PDE7B, PDE8A, PDIA4, PDLIM2, PDLIM5, PDRG1, PDS5B, PDX1, PDXDC1, PDZD8, PEDS1-UBE2V1, PER2, PEX6, PFKM, PGD, PGM5, PGR, PHF10, PHF11, PHF12, PHF13, PHF14, PHF2, PHF20, PHF6, PHKB, PHLDB1, PHLPP1, PHTF1, PHYKPL, PI4K2A, PIAS1, PIGA, PIGN, PIGT, PIH1D1, PIK3R1, PIKFYVE, PIP5K1C, PITPNM2, PIWIL1, PIWIL2, PIWIL4, PKDREJ, PKHD1L1, PKN3, PKP2, PLA2G15, PLA2R1, PLAA, PLAGL2, PLCB2, PLCB4, PLCD3, PLCE1, PLCH2, PLEC, PLEKHA6, PLEKHG4B, PLEKHM1, PLEKHO1, PLK3, PLOD1, PLPP2, PLRG1, PLS1, PLXDC2, PLXNA1, PLXNA4, PLXNB1, PLXND1, PMEL, PMS1, POFUT2, POGZ, POLD1, POLE, POLG, POLH, POLQ, POLR3B, POLR3D, POLR3H, POLRMT, POT1, POTEF, POU1F1, POU3F3, PPEF2, PPIL4, PPM1K, PPP1R10, PPP1R12A, PPP1R13B, PPP1R15A, PPP1R42, PPP2CB, PPP2R2B, PPP2R3C, PPP2R5A, PPP2R5E, PPP4R3B, PPP4R4, PPP6R2, PPP6R3, PPRC1, PRAMEF10, PRB2, PRCC, PRDM16, PRDM4, PRDM5, PRKACA, PRKAG3, PRKAR2A, PRKDC, PRKG1, PRMT3, PROS1, PROX1, PRP4K, PRPF38A, PRPF39, PRPF40A, PRPH2, PRR30, PRR35, PRRC2C, PRRG4, PRRX2, PRSS48, PRUNE2, PRX, PSD, PSG11, PSG7, PSIP1, PSMD4, PSME3, PTBP2, PTBP3, PTER, PTGR1, PTGS2, PTH1R, PTK2, PTK6, PTPA, PTPMT1, PTPN12, PTPN2, PTPN21, PTPN22, PTPN23, PTPN7, PTPRB, PTPRD, PTPRE, PTPRG, PTPRM, PTPRN, PTPRN2, PTPRZ1, PTRHD1, PUS7, PXDNL, PXN, PYCR2, PYGO1, QPRT, QSOX2, RAB19, RAB28, RAB34, RAB37, RAB3GAP2, RABGAP1, RABL2B, RAD17, RAD21, RAD23B, RAD50, RADIL, RAI1, RAI14, RALGAPA2, RANBP17, RANBP6, RAP1B, RAPGEF4, RASA3, RASAL2, RASGEF1B, RASGRF2, RASSF4, RBAK, RBAK-RBAKDN, RBBP5, RBBP8NL, RBL2, RBM11, RBM20, RBM25, RBM27, RBM33, RBMX, RBPMS, RC3H1, RCAN1, RCC1, RCOR1, REEP4, RELCH, RELN, REN, REPIN1, RERE, RESF1, RETSAT, RFC2, RFC4, RGN, RGP1, RGS1, RGS10, RGS13, RGS4, RGS7, RGSL1, RHOA, RHOG, RHOT1, RHOT2, RHPN1, RICTOR, RIGI, RIMS1, RIMS2, RIN3, RITA1, RLIG1, RMC1, RMND5B, RNASEK, RNF103, RNF103-CHMP3, RNF123, RNF145, RNF167, RNF17, RNF170, RNF213, RNF220, RNF38, RNPEP, ROBO1, ROBO3, ROCK1, ROCK2, RORB, ROS1, RP1, RP1L1, RPE65, RPGRIP1, RPL13A, RPL19, RPL21, RPL23, RPL26, RPL4, RPP30, RPRD1A, RPRD2, RPS11, RPS14, RPS24, RPS6KC1, RRAD, RRAS, RRN3, RS1, RSRC2, RTKN, RTN4RL2, RTTN, RUNDC3B, RUSC2, RXFP2, RXFP4, RXRA, RYR1, RYR2, SAAL1, SAMD4A, SAMD8, SAMD9, SAMTOR, SAP30, SARDH, SART1, SATB2, SCAMP1, SCAMP3, SCAND3, SCAPER, SCFD1, SCLT1, SCML2, SCN1A, SCN3A, SCN8A, SCN9A, SCP2, SCRN3, SCYL1, SDC4, SDCCAG8, SDR16C5, SDSL, SEC13, SEC23IP, SEMA3A, SEMA3C, SEMA3D, SEMA6B, SENP2, SENP8, SEPSECS, SERBP1, SERPINB1, SERPINB5, SERPINE1, SERPINE2, SERPINH1, SETD1A, SETD2, SETD4, SETD5, SEZ6L, SEZ6L2, SF3B2, SFMBT1, SFRP4, SFSWAP, SGK3, SH2B3, SH2D3A, SH2D4A, SH3GL2, SH3RF1, SH3TC1, SH3TC2, SHANK3, SHC2, SHCBP1L, SHOC1, SHROOM1, SHROOM2, SHROOM4, SHTN1, SIDT2, SIN3B, SIT1, SLC12A4, SLC12A8, SLC17A3, SLC18A3, SLC1A2, SLC22A11, SLC23A3, SLC24A1, SLC25A13, SLC25A21, SLC25A22, SLC26A6, SLC26A8, SLC28A1, SLC2A6, SLC33A2, SLC35B1, SLC38A10, SLC38A12, SLC38A2, SLC39A5, SLC3A2, SLC44A2, SLC44A3, SLC4A1AP, SLC4A4, SLC4A7, SLC4A8, SLC4A9, SLC52A1, SLC52A2, SLC52A3, SLC5A9, SLC60A1, SLC60A2, SLC6A12, SLC6A9, SLC7A2, SLCO6A1, SLF2, SLIT3, SLK, SLMAP, SMARCA4, SMARCA5, SMARCC1, SMC5, SNCA, SNIP1, SNTG2, SNX25, SNX29, SOAT2, SORCS1, SORCS3, SOS1, SOS2, SOX13, SOX21, SOX5, SOX6, SP140L, SPAG16, SPAG8, SPATA16, SPATA20, SPATA25, SPATA7, SPECC1, SPEF2, SPG11, SPICE1, SPIDR, SPINK5, SPINT3, SPNS3, SPOCK2, SPRY1, SPSB3, SPTA1, SPTAN1, SPTB, SPTBN5, SPTLC1, SRCAP, SREBF1, SREK1, SRP54, SRPX, SRSF8, SSC5D, SSTR4, SSU72, ST6GALNAC5, ST8SIA1, ST8SIA2, STAB1, STAG1, STAMBPL1, STARD3, STAT2, STAT5A, STC2, STK24, STON1, STON1-GTF2A1L, STRADB, STRIP1, STT3A, STT3B, STX4, SUCO, SUDS3, SULT1A2, SUMF1, SUSD2, SUZ12, SYCN, SYCP2, SYNC, SYNE1, SYNE2, SYNE3, SYNPO, SYNPO2, SYNPO2L, SYNPR, SYNRG, SYS1, SYT6, SYTL2, TAB2, TACC2, TADA2A, TAF15, TAF3, TAGLN, TANC1, TAP2, TARBP1, TAS2R20, TAS2R45, TASOR2, TBATA, TBC1D10B, TBC1D2, TBC1D22A, TBC1D23, TBC1D25, TBC1D26, TBC1D5, TBC1D9B, TBCK, TBK1, TBX5, TCAIM, TCF25, TCF4, TCHH, TCHHL1, TCP11L1, TDRD5, TDRD9, TEAD1, TELO2, TENM4, TEP1, TESK2, TEX14, TFB1M, TGFBR1, TGFBR3, TGM1, TGM6, THADA, THEM5, THRAP3, THSD1, THSD7A, TIE1, TIMM17A, TIMM23, TIMP2, TINAGL1, TIPARP, TIPE3, TJP3, TKT, TLCD1, TLE4, TLL1, TLL2, TLN2, TM6SF2, TM9SF2, TMC7, TMEM117, TMEM132E, TMEM138, TMEM150A, TMEM156, TMEM161B, TMEM204, TMEM26, TMEM39B, TMEM53, TMEM63A, TMEM64, TMPPE, TMPRSS11F, TMPRSS7, TMTC2, TMX3, TNC, TNFAIP3, TNFAIP6, TNFRSF13B, TNFRSF19, TNFSF18, TNFSF9, TNKS2, TNNI3K, TOGARAM1, TOP1, TOP2A, TOP2B, TOPBP1, TOR1AIP1, TOR1B, TPH1, TPP2, TPR, TPRG1, TRAPPC11, TRAPPC4, TRAPPC8, TRIM2, TRIM21, TRIM24, TRIM36, TRIM37, TRIM46, TRIM51, TRIM66, TRIM72, TRIM9, TRIO, TRMO, TRPM7, TRRAP, TSHR, TSHZ2, TSPEAR, TSR3, TTC1, TTC19, TTC27, TTC3, TTC39C, TTF1, TTK, TTLL8, TTN, TUBB3, TUBE1, TUBGCP5, TUT4, TVP23C-CDRT4, TXNDC11, TXNDC15, TXNRD1, TYW1B, TYW5, UACA, UBA7, UBAP2, UBE2E1, UBE2G1, UBE2O, UBE2Q2, UBE2V1, UBR3, UBR5, UBXN8, UFL1, UFSP2, UGT2B17, UHRF2, UIMC1, ULK1, UMOD, UMPS, UNC13C, UNC79, UNC80, UNK, UPF3A, URB1, URB2, UROD, USF3, USH2A, USHBP1, USP14, USP19, USP2, USP22, USP24, USP28, USP37, USP38, USP40, USP47, USP7, UTP20, UVSSA, UXS1, VAMP8, VAV2, VCL, VKORC1L1, VMO1, VMP1, VN1R2, VNN1, VOPP1, VPS13A, VPS13C, VPS13D, VPS18, VPS37D, VPS41, VPS4B, VTA1, VWA3A, VWF, WDFY3, WDR11, WDR18, WDR36, WDR38, WDR49, WDR7, WDR70, WDR72, WDR75, WDR77, WDR86, WIPI1, WIPI2, WNK2, WRNIP1, WTAP, WWC3, XPO1, XPO4, XPO6, XPOT, XRN1, XYLT2, YEATS2, YIF1A, YTHDC1, YTHDF1, ZBTB43, ZC3H18, ZCWPW1, ZDBF2, ZDHHC13, ZFC3H1, ZFP14, ZFYVE1, ZFYVE16, ZFYVE9, ZG16, ZGRF1, ZIM3, ZMAT1, ZMIZ1, ZMYM4, ZMYND11, ZMYND8, ZNF100, ZNF107, ZNF169, ZNF184, ZNF205, ZNF208, ZNF219, ZNF251, ZNF264, ZNF267, ZNF274, ZNF280D, ZNF282, ZNF283, ZNF30, ZNF358, ZNF362, ZNF385C, ZNF398, ZNF420, ZNF425, ZNF468, ZNF496, ZNF516, ZNF518A, ZNF534, ZNF606, ZNF608, ZNF626, ZNF629, ZNF646, ZNF682, ZNF684, ZNF69, ZNF728, ZNF839, ZNF841, ZP2, ZP4, ZRANB3, ZRSR2, ZSCAN32, ZSCAN5A, ZSWIM8, ZYG11B
Column: 41467_2022_29655_MOESM5_ESM.xlsx-G-Rpool-Unnamed_47
Caption: of AKT1 results in a more dramatic reversion of resistance in M-R cells (Fig. **3**)  Supplementary Dataset 3

Paper: PMC9019088 (part 8 of 14)
